Paper: PMC10823079
Gene lists read by software from the paper's tables and supplementary files (Rummagene). Names were converted to human gene symbols, whatever the organism studied; row order is not kept.

Column: mmc2.xlsx-Table_S5-Table_S5_Genes_under_selection_detected_by_different_methods_in_Wenchang_chickens
Genes (29): FGB, CDIN1, INHBA, FGG, FGA, PCDH9, SUGCT, ZMIZ1, EGFR, RBBP8, GRID2, OCA2, SASH1, PCLO, SEMA3A, PLSCR5, CSMD3, AKAP6, PLRG1, CDH12, DEDD, VOPP1, SMPD3, CNTN5, TBC1D32, NELL1, ZNF804B, GLI3, DPF3

Column: mmc2.xlsx-Table_S7-Unnamed_4
Genes (25): DNASE2B, DPEP1, NEK4, PEX1, HEPACAM2, CDT1, PGS1, CACNB4, SEPHS1, NIBAN1, SPAG16, RAB38, E2F6, BCAN, TASOR2, DNAI3, SSX2IP, NICOL1, MATN3, NAPA, CWC22, HTR6, SCN8A, CC2D2A, TBCK

Column: mmc2.xlsx-Table_S9-Table_S9_Significant_loci_related_to_feather_color_traits_in_Wenchang_chickens
Genes (5): LYST, TYR, TRPM1, CDH1, GABARAPL2

Column: mmc2.xlsx-Sheet11-Unnamed_5
Genes (40): ADGRB1, TRERF1, JAM3, RPL21, CSMD1, NEGR1, RABGAP1L, DAP, IGF2BP3, PBRM1, FKBP1B, MYO3A, PKHD1, ABLIM2, CLCN4, PDILT, MAN1C1, GPR55, PTP4A3, CHN1, KCND3, NCAPD3, PACSIN2, PTPN5, EPHA3, TEKT2, ACSM5, BICD1, PDE1A, SLC25A13, SRBD1, ROBO1, TRPC7, SGPP2, AFF3, CTNNA2, FARSB, ZNF407, SAMD12, TEX11
